Paper: PMC6941958 (part 1 of 6)
Gene lists read by software from the paper's tables and supplementary files (Rummagene). Names were converted to human gene symbols, whatever the organism studied; row order is not kept.

Column: 41467_2019_13803_MOESM14_ESM.xlsx-S10-GeneSymbol
Caption: Notably, an overall survival analysis identified 1051 prognostic cancer driver genes (Methods; Supplementary Data **11**)  Supplementary Data 11
Genes (1042): A2M, AADAT, ABAT, ABCA4, ABCC9, ABCD3, ABHD11, ABHD6, ABI3BP, ACAD8, ACADS, ACE, ACO1, ACOT11, ACOX2, ACSM3, ACY1, ADAM12, ADAMTS15, ADAMTS4, ADAMTS8, ADAMTS9, ADAT2, ADCY9, ADD2, ADGRA2, ADGRA3, ADGRD1, ADHFE1, ADRA2C, AGAP3, AGMAT, AGXT, AKR1B10, AKR7A3, ALDH1B1, ALDH1L2, ALDH4A1, ALOX15, AMIGO3, AMOTL1, ANK2, ANKRD23, ANKRD37, ANKZF1, ANLN, ANO10, ANOS1, ANTKMT, ANXA6, AOX1, APOD, AQP1, AQP4, ARC, ARHGAP11A, ARHGAP27, ARHGAP29, ARHGAP33, ARHGAP4, ARHGAP8, ARHGEF10L, ARHGEF17, ARL6IP5, ASAP3, ASF1B, ASPG, ASPM, ATAD2, ATG16L2, ATG4D, ATP11A, ATP13A4, ATP8B2, ATRIP, AURKA, B3GNT6, B3GNT8, B4GALNT1, BAZ1A, BCAS4, BCHE, BCL11A, BCL2A1, BEND3, BEST1, BEX3, BICD1, BIRC3, BIRC5, BKGD, BLM, BMP2, BMP4, BMPR1B, BNC2, BNIPL, BPHL, BRCA1, BRCA2, BRIP1, BRSK1, BTG2, BUB1, BUB1B, C14orf93, C1QTNF6, C2orf72, C5orf34, C8G, C8orf76, CA10, CAB39L, CACNA1I, CADM1, CALD1, CALU, CAP2, CAPN14, CAPS, CARHSP1, CASQ2, CASZ1, CAV1, CBX1, CBX2, CCDC14, CCDC34, CCDC74A, CCDC74B, CCL28, CCN2, CCNA2, CCNB1, CCNE2, CD163, CD207, CD248, CD276, CD302, CD36, CD44, CDC20, CDC25A, CDC45, CDC7, CDCA2, CDCA4, CDCA5, CDCA7, CDCA8, CDH24, CDK1, CDK10, CDK16, CDK5R1, CDKN2B, CDKN2C, CDKN3, CDT1, CEACAM5, CEBPA, CEBPD, CELF4, CELSR2, CEMIP, CEMIP2, CENPE, CENPI, CENPK, CENPL, CENPM, CENPO, CENPT, CENPW, CERCAM, CFB, CFHR2, CFHR3, CFTR, CGNL1, CHAC1, CHAD, CHAF1A, CHP2, CHRDL1, CHRNA5, CHST11, CHST15, CHST6, CHST9, CILP2, CIP2A, CKAP2, CKAP2L, CLCA2, CLCNKA, CLDN23, CLDN3, CLDN7, CLEC3B, CLIC6, CLIP3, CLRN3, CLSPN, CLTCL1, CMTM1, CNIH2, CNIH3, CNKSR1, CNTFR, CNTN1, CNTNAP1, COCH, COL21A1, COL6A2, COL8A2, COMP, COX4I2, CPA4, CPAMD8, CPEB3, CPN2, CPT2, CREBZF, CREM, CRIP1, CRYL1, CRYM, CRYZ, CSGALNACT2, CSNK2A2, CTF1, CTHRC1, CUZD1, CXCL2, CYBB, CYFIP2, CYGB, CYP2A6, CYP4A11, CYTL1, CYYR1, DAAM2, DACT3, DAO, DBF4, DCAF13, DCHS1, DCTPP1, DDIAS, DDX11, DEPDC1, DEXI, DHCR7, DHDDS, DIAPH3, DIXDC1, DKK3, DLGAP5, DNAAF19, DNAJB5, DNAJC25, DNAJC6, DNASE1L3, DNHD1, DNM3, DNMT1, DNMT3B, DOCK11, DOCK6, DOHH, DOK6, DOK7, DPY19L2, DPYSL2, DPYSL3, DPYSL5, DSCAML1, DSCC1, DTNA, DUSP14, DUSP2, DUSP5, DUSP9, E2F1, E2F3, E2F7, E2F8, EBF1, ECE2, ECHS1, ECT2, EDA, EEF1A1, EFEMP2, EGF, EGFL7, EGR1, EGR2, EGR3, EIF5A2, ELAPOR1, ELFN1, ELOVL2, ELOVL6, EMCN, EMILIN1, ENO1, ENO2, EPB41L4A, EPB41L4B, EPCIP, EPHA10, EPHA7, EPHB2, EPHB6, EPHX3, ERBB3, ERC1, ERCC6L, ERI1, ERO1B, ESCO2, ESPN, ESRP1, ESYT3, ETV7, EXOC3L2, EZH2, F5, FADS3, FAM107A, FAM110B, FAM111B, FAM13C, FAM151A, FAM156A, FAM171A2, FAM20C, FAM241B, FAM3B, FAM3D, FANCD2, FANCI, FASN, FAT4, FBXL7, FBXO5, FEN1, FERMT2, FHL1, FILIP1, FILIP1L, FIRRM, FJX1, FKBP9, FLNC, FLRT2, FLRT3, FLT4, FOSB, FOXD2, FOXJ1, FOXM1, FOXP3, FRZB, FSCN1, FSTL3, FUCA1, FUT2, FUT4, FUT6, FXYD3, FXYD5, FZD2, GAB3, GABRD, GADD45B, GALM, GALNT14, GALNT3, GALNT4, GARIN5A, GART, GAS6, GAS7, GEN1, GFER, GGT1, GGT6, GIMAP1, GIMAP4, GIMAP5, GIMAP7, GINS4, GJB1, GJC1, GLI2, GLS2, GLYATL1, GMIP, GNA12, GNA14, GNG4, GOLGA6L9, GPATCH1, GPIHBP1, GPM6A, GPR137C, GPR146, GPR160, GPRC5A, GPX3, GRAMD1B, GRB14, GRIN2D, GSDMC, GTSE1, GULP1, GYPC, HABP2, HAGH, HAND2, HASPIN, HAUS8, HCK, HEPH, HHATL, HHIPL1, HIBCH, HIPK3, HJURP, HLF, HMGA1, HMGA2, HMGB3, HMGCS2, HMMR, HNF4A, HNRNPUL1, HOPX, HOXA10, HOXB5, HOXB7, HOXC6, HRCT1, HROB, HSD17B13, HSD17B8, HSDL1, HSP90B1, HSPA12A, HSPB7, HSPG2, HTRA1, HTRA3, HYAL1, ID1, IER5L, IFT56, IGF1, IGF2BP1, IGF2BP3, IGFALS, IGFBP2, IGFBP6, IGSF10, IKBIP, IKZF2, IL33, IL34, ILK, INHBA, INPP5J, IQGAP3, IRAG1, IRGQ, ITGA5, ITGA6, ITGA7, ITGAL, ITGB3, ITM2A, ITPR3, JAM3, JUND, KANK2, KANK4, KCNE4, KCNJ15, KCNJ8, KCNMA1, KCNS1, KCTD5, KCTD9, KIAA1958, KIF11, KIF12, KIF13B, KIF15, KIF18A, KIF18B, KIF20A, KIF23, KIF24, KIF26B, KIF2C, KIF3C, KIFC1, KIRREL1, KL, KLF15, KLHDC7A, KLHDC9, KLHL24, KLHL3, KLK1, KNL1, KNTC1, KPNA2, KPNA5, KREMEN2, KRT17, LAMA2, LAMA4, LAMB2, LARGE1, LATS2, LCA5, LCAT, LGALS1, LGALS4, LGI4, LGR5, LHFPL6, LHPP, LIMK1, LIMS2, LIX1L, LMNB2, LMX1B, LOXL4, LPCAT1, LPIN1, LRATD2, LRG1, LRP1, LRP2BP, LRP8, LRRC26, LYNX1, LYPD1, LYPD6, LZTS1, MACC1, MACROD1, MAD1L1, MAD2L1, MAGEH1, MAML1, MAP1A, MAP1B, MAP3K3, MAP7, MAPK4, MAPK8IP1, MAPK8IP3, MAPRE3, MATN3, MC1R, MCM2, MDK, MEIS1, MEIS2, MEIS3, MELTF, MEOX2, MFAP2, MFAP5, MICAL2, MKI67, MLEC, MLLT11, MMP16, MMP3, MND1, MOCOS, MRPS30, MSRB3, MT1F, MT1G, MT1H, MTBP, MTFR1, MTHFD1L, MTHFD2, MXRA7, MYB, MYBL2, MYH8, MYO15B, MYRIP, NAA25, NAP1L3, NCAM1, NCAPD2, NCAPD3, NCAPG, NCAPG2, NCOA7, NDC80, NDP, NDRG2, NEBL, NEK2, NETO2, NEURL1B, NFATC1, NFIC, NIBAN1, NIT2, NLN, NLRP1, NME2, NOP2, NOSTRIN, NOX4, NPAS2, NPHP3, NPTX1, NR2F1, NRM, NRP2, NRXN3, NT5E, NTHL1, NUDT1, NUDT5, NXPH4, OBI1, ODF2L, OIP5, OSBPL10, OSBPL1A, OSBPL3, OSR2, P2RY1, P2RY13, P2RY8, P4HA1, PACS1, PALLD, PAMR1, PANK1, PAPSS2, PAQR4, PASK, PAX2, PBK, PBXIP1, PCDH18, PCDHGB7, PCP4L1, PDCD1, PDE2A, PDE3A, PDGFA, PDGFRB, PDIA5, PDZRN3, PEMT, PEX26, PGBD5, PGCKA1, PGLYRP2, PGP, PHGR1, PIGL, PIGU, PIK3R1, PIMREG, PIP, PITX1, PIWIL4, PKD1, PKDCC, PKMYT1, PKN1, PLAC9, PLCG2, PLCL1, PLCXD1, PLEKHA2, PLEKHA7, PLEKHA8, PLEKHG2, PLEKHH1, PLIN5, PLK1, PLK4, PLLP, PLN, PLOD2, PLPP4, PLPPR4, PLS1, PMAIP1, PMEPA1, PMS2, PNMA2, POC1A, PODXL, PODXL2, POGLUT2, POLQ, POLR3G, POP1, POPDC1, PPARGC1A, PPP1R16B, PPP1R1A, PPP2R2C, PRAME, PRC1, PRDM16, PRELID3A, PRIM1, PRKD3, PRKG1, PRNP, PRPF6, PRR11, PRR22, PRRX1, PRSS8, PRUNE2, PSCA, PSPH, PTCD1, PTGER4, PTGIS, PTPRCAP, PTPRM, PTPRN, PTPRR, QSOX2, RAB11FIP1, RAB23, RACGAP1, RAD51, RAD51AP1, RAD54B, RAD54L, RASEF, RASGRF2, RASL12, RBM24, RBM28, RBM47, RBMS3, RBP4, RBPMS2, RCC1, RCN1, RCOR2, RECQL4, REEP2, RFC2, RGN, RGS2, RGS20, RHBG, RHCG, RHOJ, RHPN1, RIC3, RIMBP2, RINT1, RNASEH2A, RNF128, RNF157, RNF180, RNF43, RNLS, ROBO2, RORC, RPGRIP1L, RPL29, RPS6KA1, RPS6KA5, RPS6KL1, RRM2, RTKN2, RTL5, RUSC2, RXRA, S100A1, SAAL1, SACK1F, SACK1H, SAMD13, SCD, SCG5, SCML2, SCN4B, SCNN1A, SCUBE1, SCUBE2, SDC1, SELENBP1, SELP, SEMA4F, SEMA6A, SEPTIN1, SERINC2, SERPINA3, SERPINA5, SERPINE1, SERPINF1, SERPINH1, SETBP1, SFXN3, SGO2, SHISAL1, SHMT1, SIAH2, SIDT1, SIK2, SIM2, SIX1, SIX4, SKA1, SKA3, SKP2, SLC13A1, SLC16A2, SLC19A1, SLC22A12, SLC22A17, SLC25A15, SLC27A1, SLC2A5, SLC34A2, SLC39A10, SLC3A2, SLC43A1, SLC44A4, SLC4A4, SLC4A7, SLC5A1, SLC60A1, SLC6A1, SLC6A17, SLC6A19, SLC7A11, SLC7A5, SLC7A9, SLC9A3, SLIT2, SLITRK5, SMC2, SMC4, SMIM24, SMOX, SMTNL2, SNAI1, SNTB1, SOBP, SOCS2, SORBS1, SOSTDC1, SOX11, SOX17, SOX8, SPAG5, SPARCL1, SPC25, SPEG, SPIB, SPNS2, SPOCD1, SPON1, SPRR3, SPRY2, SPRY4, SRPX, SRXN1, ST14, ST6GALNAC3, STAT3, STC1, STIL, STK35, STXBP1, SUCLG2, SULT1A1, SUSD3, SUV39H1, SUV39H2, SYCP2, SYN2, SYNGR1, SYNPO2, SYPL2, SYT11, SYT8, TACC3, TACSTD2, TAX1BP3, TBC1D24, TBX2, TBX3, TCF4, TCOF1, TEAD1, TEAD2, TEAD4, TEDC2, TESC, TET1, TFAP4, TFF1, TGFB1I1, TGFBI, TGFBR3, THBS1, THRB, TIGD1, TIGIT, TIMELESS, TIMP1, TINAGL1, TIPE3, TJP3, TKFC, TLCD1, TLCD4, TLL1, TM6SF1, TMEFF1, TMEM102, TMEM125, TMEM33, TMEM88, TMEM9, TMPRSS11B, TMPRSS11D, TMSB15A, TMT1A, TNFAIP8, TNFRSF10B, TNFRSF11A, TNFRSF12A, TNPO2, TOPBP1, TPD52, TPM2, TPRG1, TPST1, TRAF5, TRAIP, TRAPPC6B, TRIM15, TRIM29, TRIM59, TRIM65, TRIP13, TROAP, TRPC1, TRPM8, TSC22D3, TSPAN1, TSPAN11, TST, TTC22, TTK, TUBB6, TXNDC5, TXNRD1, TYMS, TYRO3, TYRP1, UBD, UBE2C, UBE2I, UBE2T, UCK2, UGT2A3, UGT2B15, UGT2B7, UGT3A1, UHRF1, ULBP2, USP6NL, VAV3, VCL, VEGFC, VSIG2, WASF1, WDCP, WDR54, WDR62, WDR76, WFDC2, WT1, WWTR1, XK, XPOT, XRCC2, XRCC3, YJEFN3, YWHAG, ZBTB7C, ZC3H8, ZCCHC24, ZDHHC23, ZEB1, ZFPM2, ZGRF1, ZNF107, ZNF219, ZNF239, ZNF267, ZNF273, ZNF285, ZNF35, ZNF367, ZNF385B, ZNF404, ZNF419, ZNF426, ZNF449, ZNF521, ZNF552, ZNF629, ZNF761, ZNF773, ZNF792, ZNF813, ZNF837, ZYG11A

Column: 41467_2019_13803_MOESM8_ESM.xlsx-BRCA_LumA-Gene
Caption: which 390 were found to be differentially expressed (Student’s t test FDR-adjusted p = 3.1**5**)  Supplementary Data 5
Genes (399): A2M, ABCB1, ACVRL1, ADAMTS1, ADAMTS6, ADAMTS9, ADCY4, ADGRF5, ADGRL2, ADGRL4, ADH1A, ADH1C, ADIPOQ, ADM, AFAP1L1, AKAP19, AKR1C3, ANLN, AOC3, AOX1, APOBEC3B, AQP1, AQP7, ARAP3, ARHGAP11A, ARHGAP11B, ARHGAP23, ARHGAP31, ARHGEF15, ARL6IP1, ARSI, ARSL, ASF1B, ASPM, ASTN1, ATAD2, ATAD5, ATOH8, ATP13A4, ATP1A2, ATP1B2, AURKA, AURKB, BIRC5, BLM, BMP6, BMPR1B, BMX, BRCA1, BRCA2, BRIP1, BTNL9, BUB1, BUB1B, C2CD4D, C5orf46, CAMK2N2, CAPN6, CARD6, CASQ2, CAV1, CCDC3, CCNA2, CCNB1, CCNB2, CCNE1, CCNE2, CD34, CDC20, CDC25A, CDC25C, CDC45, CDC6, CDCA2, CDCA3, CDCA5, CDCA8, CDH13, CDH2, CDH5, CDK1, CDKN3, CDT1, CENPA, CENPE, CENPF, CENPI, CENPK, CENPM, CENPO, CEP55, CFP, CHST6, CIDEA, CIDEC, CIP2A, CIT, CKAP2L, CKS2, CLEC11A, CLEC14A, CLEC1A, CLEC3B, CLEC5A, CLSPN, CNIH2, CNIH3, CNTNAP3, CRYAB, CRYBG3, CSPG4, CYGB, CYYR1, DAAM2, DBF4, DDIAS, DEPDC1, DEPDC1B, DEPP1, DIAPH3, DIPK2B, DLGAP5, DNA2, DNAAF4, DNMT3B, DONSON, DRC10, DSCC1, DSG1, DST, DTL, DUSP2, E2F1, E2F2, E2F7, E2F8, EBF2, EBF3, ECSCR, ECT2, EDNRB, EMCN, EME1, EPAS1, EPB41L2, ERCC6L, ERG, ESCO2, ESPL1, ETV7, EXO1, EYA4, EZH2, F2R, FAM111B, FAM13C, FAM43A, FANCA, FANCB, FANCD2, FANCI, FAT4, FCRLB, FEN1, FHL1, FHL5, FHOD3, FILIP1, FLT4, FMO2, FOXC1, FOXM1, FZD4, GIMAP6, GINS1, GINS2, GJB2, GNAI1, GNG11, GPD1, GPIHBP1, GPR19, GPX3, GREM1, GTSE1, H2AZ1, H2BC21, HASPIN, HELLS, HEYL, HJURP, HMMR, HOXA5, HOXA7, IL18, IQGAP3, ISLR2, ITGA7, JAM2, JPH3, JPT1, KCNIP2, KIF11, KIF14, KIF15, KIF18A, KIF18B, KIF20A, KIF22, KIF23, KIF26A, KIF2C, KIF4A, KIFC1, KL, KNL1, KNTC1, KPNA2, LDB2, LHFPL6, LHX6, LIMS2, LMNB1, LMO2, LPL, LRRC15, LRRC46, MAD2L1, MCM10, MCM2, MCM4, MELK, MFAP5, MGAT3, MID1, MKI67, MMP13, MMRN1, MMRN2, MND1, MYBL1, MYBL2, MYCT1, NALCN, NCAPG, NCAPH, NDC80, NDRG2, NEFH, NEIL3, NEK2, NES, NFIB, NOTCH4, NOVA2, NR5A2, NTRK2, NUF2, NUSAP1, OAF, OASL, OIP5, OLFML2A, P3H2, P4HA3, PALM2AKAP2, PALMD, PBK, PCDH17, PCLAF, PCNA, PCSK9, PDE2A, PDGFD, PDK4, PELI1, PIF1, PIMREG, PKMYT1, PLCXD3, PLEK2, PLIN1, PLIN4, PLK1, PLK4, PLPP4, PLPP7, POC1A, POLE2, POLQ, PRC1, PRR11, PTPRB, PTPRM, PTPRO, PTTG1, RACGAP1, RAD51, RAD51AP1, RAD54B, RAD54L, RARRES2, RASIP1, RASL12, RBP4, RECQL4, RELN, RERGL, RHOJ, RIBC2, RMI1, RNASEH2A, ROBO4, RRM2, RSPO3, RUMY1, RUMY2, RUMY4, S1PR1, SAA1, SACK1D, SCARF1, SCN3A, SCN3B, SCN4A, SDS, SELE, SELP, SEMA3G, SGO1, SGO2, SHANK3, SHCBP1, SHE, SKA1, SKA3, SLC19A3, SLC7A10, SOD3, SORBS1, SOX17, SPAG5, SPC24, SPC25, SPNS2, SPP1, SPRY1, SPRY2, STARD8, STIL, SULF1, SULF2, SYT15, TACC3, TACR1, TAL1, TEDC2, TEK, TFPI, THSD1, THSD7B, TIE1, TIMELESS, TK1, TLR4, TMEM145, TMEM63B, TMEM88, TMTC1, TNS1, TOP2A, TPX2, TRARG1, TREM1, TRIP13, TROAP, TRPC6, TTK, TUBA1C, TYMS, UBE2C, UBE2S, UBE2T, UCHL1, UHRF1, USHBP1, VIT, VSNL1, VTN, VWF, WDHD1, WDR62, WDR76, WSCD1, ZNF367, ZNF695, ZSCAN16, ZWILCH, ZWINT

Column: 41467_2019_13803_MOESM8_ESM.xlsx-BRCA_Her2-Gene
Caption: which 390 were found to be differentially expressed (Student’s t test FDR-adjusted p = 3.1**5**)  Supplementary Data 5
Genes (23): ACSL4, ADGRF5, CD34, CD38, CD93, CDH5, CHST3, DDR2, DLX5, ERG, FGF1, IDO1, LY75, MMP11, NRP1, P4HA3, S1PR1, SIGLEC7, TCF7, TEK, TGFBR2, TIE1, ZNF682

Column: 41467_2019_13803_MOESM8_ESM.xlsx-BRCA_LumB-Gene
Caption: which 390 were found to be differentially expressed (Student’s t test FDR-adjusted p = 3.1**5**)  Supplementary Data 5
Genes (124): ABCA6, ABCC9, ACVRL1, ADAMTS14, ADAMTS9, ADCY4, ADGRF5, ADGRL2, ADGRL4, AFAP1L1, AOC3, AQP1, ARAP3, ARHGAP6, ARHGEF15, BATF2, BCL6B, BUB1B, CALCRL, CCNA2, CD34, CD93, CDCA8, CDH5, CENPI, CEP55, CLEC14A, CLSPN, COPZ2, CSPG4, CTAGE4, CYGB, CYYR1, DIAPH3, DIPK2B, DLC1, DSCC1, EBF2, ECSCR, EMCN, ENG, EPSTI1, EPYC, ERG, ESAM, ETS1, EXO1, FAM124B, FHL5, FILIP1, FOXM1, FRZB, GJA4, GJB2, GTSE1, ICAM2, KDR, KIF11, KIF18A, KIF20B, KIF2C, KIFC1, KLK4, LAMA1, LDB2, MAD2L1, MAF, MCAM, MCM10, MCM2, MCTP1, MFAP2, MMP11, MMP13, MMRN2, MYCT1, MYL9, NCAPG, NOTCH4, NPR1, NUSAP1, OAS2, PCDH18, PCDHGB7, PDE3A, PLAU, PLEKHG1, PLK1, PLPP4, PLTP, PLVAP, POLQ, PREX2, PTPRB, PTPRO, RACGAP1, RARRES2, RASL12, RGS5, RHOJ, ROBO4, SCARF1, SCN4B, SFRP1, SGO1, SH2D3C, SH3KBP1, SHANK3, SHE, SHROOM4, SLC11A1, SLC38A5, SLIT2, SOD2, SRPX, TACC3, TEK, TIE1, TNS1, TPM2, TPX2, TREM1, TRIP13, TROAP

Column: 41467_2019_13803_MOESM8_ESM.xlsx-BRCA_Basal-Gene
Caption: which 390 were found to be differentially expressed (Student’s t test FDR-adjusted p = 3.1**5**)  Supplementary Data 5
Genes (87): ABCA9, ADAM8, ADCY4, ADGRF5, AOC3, ARHGEF15, ASPM, BATF2, BCL2A1, BRSK1, CALCRL, CAVIN2, CD200, CD274, CD300LG, CD34, CD80, CD86, CD93, CDH5, CENPA, CENPI, CFB, CLEC14A, CORIN, CR2, CTSC, DIPK2B, EBF1, EPAS1, ERG, EXTL1, FCGR1A, FCGR3A, FCRLA, FGD5, FZD4, GPR84, HSPA12B, IFI27, IFI30, IFIT1, IL4I1, INCENP, ITGB7, JCHAIN, KRTCAP2, LDB2, LGALS9C, LST1, MARCHF1, MCM10, MMRN1, MMRN2, NOTCH4, OAS2, OAS3, OASL, OLR1, OSCAR, PDE2A, PEAR1, PSME2, PTPRB, PTPRO, RAI2, RHOJ, RSAD2, S1PR1, SEMA3G, SIGLEC5, SNRPC, SOD3, SPARCL1, STARD8, SUSD3, SYNPO2, TCL1A, TEK, TGFBR2, THBD, TIE1, TNFSF13B, TYMP, UBE2S, VWF, XPNPEP2

Column: 41467_2019_13803_MOESM16_ESM.xlsx-BLCA-Gene; 41467_2019_13803_MOESM16_ESM.xlsx-BLCA-ID
Caption: the tumor suppressors downregulated had low expression (Methods; Fig. 2b, Fig. 7c; Supplementary Data **13**)  Supplementary Data 13
Genes (377): ABCC9, ACTG2, ACVRL1, ADAMTS4, ADRA2A, AFF3, AMPH, ANLN, ARHGAP11A, ARHGEF17, ARID5A, ASF1B, ASPM, ATAD2, ATAD5, AURKA, AURKB, BCL2L12, BIRC5, BLM, BRCA1, BRIP1, BUB1, C16orf89, C1QTNF7, C4orf46, C5orf34, C5orf46, CALD1, CASQ2, CCDC138, CCDC150, CCL19, CCL2, CCNA2, CCNB1, CCNE2, CCNF, CD200, CD28, CD34, CD5, CD79B, CD93, CDC20, CDC25A, CDC25B, CDC25C, CDC45, CDC6, CDC7, CDCA2, CDCA4, CDCA5, CDCA7, CDCA8, CDH3, CDK1, CDK5R1, CDKN3, CDT1, CELF2, CENPA, CENPE, CENPF, CENPH, CENPK, CENPL, CENPM, CENPO, CEP55, CEP72, CHAF1A, CHAF1B, CHEK1, CIT, CKAP2, CKAP2L, CKS2, CLEC14A, CLIP3, CLSPN, COL13A1, COL14A1, CPLX2, CPXM2, CSPG4, CXCL13, CYGB, DAAM2, DACT3, DBF4, DCHS1, DCLRE1B, DCN, DDR2, DEPDC1, DEPDC1B, DIAPH3, DIXDC1, DKK3, DLGAP5, DNA2, DNMT1, DPYSL2, DRC10, DSCC1, DSN1, DTL, DYNC2I2, DYSF, E2F1, E2F2, E2F7, EBF1, ECT2, EDIL3, EME1, EMILIN1, ENPP2, EPHA3, EPSTI1, EPYC, ERBB2, ESCO2, EXO1, EZH2, F10, FAM111B, FANCA, FANCC, FANCG, FANCI, FBLN5, FBXL7, FBXO43, FBXO5, FGF7, FIGNL1, FILIP1, FIRRM, FOXM1, FYCO1, FYN, GABBR2, GGH, GIMAP5, GINS1, GINS2, GINS3, GNG11, GNG4, GPC6, GPR19, GPRIN1, GTSE1, GYPC, H2AX, HJURP, HMGA2, HMGB2, HMMR, HOOK1, HROB, HSPA12A, HSPA12B, HSPB6, HSPB7, HSPG2, IDO1, IFFO1, IFIT3, IGF2BP2, IL16, IL6ST, IQGAP3, IRF4, ITGA1, ITGA9, ITK, JAM3, KANK2, KCNJ8, KCTD12, KIF11, KIF14, KIF15, KIF18A, KIF18B, KIF20A, KIF20B, KIF22, KIF23, KIF24, KIF2C, KIFC1, KLHL5, KLRC1, KNTC1, LIN9, LMNB1, LMNB2, LRP1, LRP8, LRRC32, LTB, LYPD6B, MAD2L1, MASTL, MCAM, MCM10, MCM2, MCM4, MCM5, MCM6, MCM8, MEF2C, MEF2D, MELK, MKI67, MMP16, MND1, MPPED2, MRGPRF, MSH2, MT1H, MTBP, MTHFD1L, MX1, MYBL2, MYCT1, MYL9, MYLK, NCAPD2, NCAPD3, NCAPG, NCAPG2, NCAPH, NDC80, NEGR1, NEIL3, NEK2, NES, NEXN, NPR1, NUDT1, NUF2, NUP107, NUSAP1, OIP5, PAQR4, PARP12, PBK, PCDH18, PCDH7, PCNA, PCSK5, PDE3A, PDE4B, PDZRN3, PGR, PHGR1, PID1, PIF1, PJA2, PKMYT1, PLK1, PLK4, PMP22, PNMA2, POC1A, POLA2, POLD1, POLE, POLE2, POLQ, POPDC1, PPAT, PPP1R16B, PRC1, PRELP, PRIM1, PRIM2, PRKG1, PRR15L, PSMC3IP, PSRC1, PTPRCAP, PTPRN, PTTG1, RACGAP1, RAD18, RAD51, RAD51AP1, RAD54L, RAMP3, RANBP1, RASL10A, RASL12, RBL1, RBPMS, RCSD1, RECQL4, RFC2, RFC3, RFC4, RFC5, RFWD3, RGS20, RHEBL1, RHOJ, RMI1, RNASEH2A, RRM2, RUSC2, S1PR1, SAC3D1, SASS6, SEMA6B, SEPTIN1, SERPINF1, SH2D5, SHCBP1, SKA1, SKA3, SLC11A1, SMC4, SNAI3, SPAG4, SPARCL1, SPC24, SPC25, SPINT1, STARD13, STIL, SYNE1, SYT11, TACC3, TAP1, TCF19, TCF4, TEK, TGFB1I1, TGFB3, THBS1, TIE1, TIMELESS, TIPIN, TK1, TM4SF19, TMPO, TNFAIP2, TNFAIP3, TNS1, TOP2A, TOPBP1, TPX2, TRAIP, TRIP13, TROAP, TSPAN18, TTK, TTR, TUBB, TYMS, UBE2C, UBE2T, WDHD1, WDR62, WDR76, XRCC2, XRCC3, ZEB1, ZEB2, ZNF521, ZNF675, ZWINT

Column: 41467_2019_13803_MOESM16_ESM.xlsx-BRCA-Gene; 41467_2019_13803_MOESM16_ESM.xlsx-BRCA-ID
Caption: the tumor suppressors downregulated had low expression (Methods; Fig. 2b, Fig. 7c; Supplementary Data **13**)  Supplementary Data 13
Genes (672): A2M, A2ML1, AASS, ABAT, ABCA10, ABCC9, ABLIM3, ACOT7, ACTL6A, ACTL8, ADAMTS14, ADAMTS6, ADAMTS9, ADH1A, ADRA2A, AFAP1L1, AGR2, AGR3, AK5, ANLN, ANP32E, ANXA9, APBA2, APOBEC3B, AQP7, AQP9, ARAP3, ARHGAP11A, ARHGEF4, ART3, ASF1B, ASPHD1, ASPM, ATAD2, ATAD5, ATP1B2, ATP6V1C2, ATP7B, AURKA, AURKB, BARD1, BCAS1, BCL2L12, BEND3, BIRC5, BLM, BMAL2, BMP6, BNIPL, BOC, BRCA1, BRIP1, BST2, BUB1, C14orf180, C1QTNF7, C2CD4D, C4orf46, C5orf34, C5orf46, CA12, CABLES2, CABP4, CACNA1D, CACNA2D2, CACNG4, CACYBP, CALCOCO1, CALR, CAPN8, CAPN9, CARD6, CAV2, CBX2, CBX4, CBX7, CCDC138, CCDC150, CCDC18, CCDC3, CCNA2, CCNB1, CCND1, CCNE1, CCNE2, CCNF, CD177, CD302, CDC20, CDC25A, CDC25C, CDC45, CDC6, CDCA2, CDCA4, CDCA5, CDCA7, CDCA8, CDH13, CDH2, CDK1, CDKN2A, CDKN2C, CDKN3, CDT1, CEACAM5, CEACAM6, CELF4, CELSR1, CENPA, CENPE, CENPF, CENPH, CENPK, CENPL, CENPM, CENPN, CENPO, CEP55, CEP72, CHAD, CHAF1A, CHAF1B, CHEK1, CHEK2, CHRNA5, CHST6, CHST9, CHTF18, CIT, CKAP2, CKAP2L, CKS2, CLEC1A, CLIC6, CLIP4, CLSPN, CLTCL1, CMYA5, CNIH2, CNIH3, COL11A1, COX6C, CPB1, CPXM2, CREB3L1, CREB3L4, CRY2, CSMD2, CST9, CTHRC1, CTSG, CUBN, CX3CL1, CX3CR1, CYP26B1, CYP4Z1, CYYR1, DACT2, DBF4, DBNDD1, DCAF13, DDC, DEFB132, DEGS2, DEPDC1, DEPDC1B, DEPDC7, DHTKD1, DIAPH3, DIXDC1, DLGAP5, DLL4, DMGDH, DNA2, DNAAF11, DNAAF8, DNAAF9, DNAI7, DNAJC12, DNMT3B, DOCK3, DONSON, DPYSL2, DPYSL5, DRC2, DSCC1, DSN1, DTL, DTYMK, DYNC2I2, DYNLT1, E2F1, E2F2, E2F3, E2F5, E2F7, E2F8, ECM1, ECT2, EDN3, EME1, ENPP5, ENTPD8, ENY2, EPAS1, EPB41L2, EPDR1, EPHA2, EPS8L1, EPYC, ERBB2, ERMN, ESAM, ESCO2, ESPL1, ESR1, ETS2, EXO1, EZH1, EZH2, F7, FAM111B, FAM13C, FAM171A2, FAM43A, FANCA, FANCD2, FANCI, FANK1, FAT2, FBLN5, FBN3, FBXL6, FBXO15, FBXO45, FBXO5, FGD3, FGF2, FHL5, FHOD3, FILIP1, FIRRM, FLI1, FMO2, FOXM1, FRMD3, FSAF1, FSIP1, FUT8, FZD2, GABBR2, GAL, GALNT7, GAS2L3, GATA3, GDF15, GFRA1, GFRA3, GGH, GIMAP6, GIMAP7, GIMAP8, GINS1, GINS2, GINS4, GJB2, GLDC, GLYAT, GP2, GPC2, GPD1, GPR19, GPRC5A, GPRIN1, GPSM2, GPX3, GREB1L, GREM1, GRK5, GSDMC, GSTCD, GTSE1, GZMB, H2AX, H2AZ1, HARBI1, HAUS8, HEPACAM, HES6, HJURP, HLF, HMGA1, HMGB2, HMMR, HPDL, HPN, HPX, HSPE1, ICAM2, IGF2BP3, IGFL2, IL12RB2, INA, INTS8, IQGAP3, IRF7, ITGA7, ITGB1BP1, ITPR1, ITPRIPL1, KCNB1, KCNE4, KCNJ11, KCNJ16, KCNK5, KCNMB1, KCTD5, KDR, KIAA0319, KIF11, KIF14, KIF15, KIF18A, KIF18B, KIF20A, KIF20B, KIF21A, KIF23, KIF2C, KIFC1, KIFC2, KLF11, KLF9, KLHL29, KLHL3, KLK4, KLRG2, KNTC1, KRT5, LAMB3, LAMC2, LAPTM4B, LCA5, LEP, LGI4, LHX6, LIN9, LIPE, LMNB1, LMNB2, LPL, LRP8, LRRC31, LRRC46, LRRC56, LSM1, LSM4, LYVE1, MAD2L1, MAG, MAP1B, MAPK8IP2, MARCO, MARVELD2, MAST1, MATN3, MCAM, MCM10, MCM2, MCM4, MCM6, MECOM, MELK, MEOX1, MET, MKI67, MKRN3, MLPH, MMEL1, MMP1, MMP13, MND1, MPHOSPH9, MRPL13, MRPS23, MSLN, MTBP, MTFR1, MTHFD2, MXD3, MYB, MYBL1, MYBL2, MYLK, MYRIP, NAT1, NCAM2, NCAPG, NCAPG2, NCAPH, NDC80, NEIL3, NEK2, NES, NETO2, NME5, NMU, NPAS1, NPR1, NR5A2, NRG2, NTRK2, NUDT5, NUF2, NUSAP1, NXNL2, NXPH4, OAF, OGN, OIP5, OLFML2A, ONECUT2, OTUB2, OTX1, PAH, PALMD, PBK, PCDH17, PCNA, PCSK4, PDE11A, PDE1C, PDLIM3, PDSS1, PER2, PGAP3, PGLYRP2, PHF21B, PHGR1, PIERCE1, PIF1, PKMYT1, PLA2G4F, PLA2R1, PLAU, PLAUR, PLIN4, PLK1, PLK4, PNP, PNPLA7, POC1A, PODN, POLA2, POLE2, POLQ, POLR2K, POP1, PPAT, PPFIA4, PPM1F, PRAME, PRC1, PRDM16, PRDM5, PRICKLE2, PRIM1, PRIM2, PROS1, PRR15, PRR15L, PSAT1, PSMC3IP, PSMD3, PSPH, PSRC1, PTGER3, PTPRN, PTPRZ1, PTTG1, RAB17, RABIF, RACGAP1, RAD21, RAD51, RAD51AP1, RAD54B, RAD54L, RAE1, RALGPS2, RAPGEF3, RBL1, RBP4, RCC1, RCOR2, REC8, RECQL4, RELN, RELT, RETSAT, RFC2, RFC3, RFC4, RGS4, RHBDL2, RHEBL1, RHOQ, RIBC2, RIPK2, RNASEH2A, RNFT2, ROBO4, RP1, RPP40, RRM2, RRS1, RSPO1, RTKN2, RTN4R, RUNDC3B, S100A8, S100A9, S1PR1, SAA1, SAC3D1, SACK1D, SALL4, SAMD5, SASS6, SCARF1, SCG3, SCGB1D2, SCN2B, SCRN2, SCUBE2, SEMA5B, SEMA7A, SEPTIN3, SERPINA11, SFXN1, SFXN2, SH2D2A, SHANK3, SHCBP1, SHROOM1, SKA1, SKA2, SKA3, SLC15A1, SLC16A3, SLC16A6, SLC25A19, SLC26A3, SLC27A6, SLC2A10, SLC2A6, SLC39A4, SLC39A6, SLC44A4, SLC6A11, SLC7A2, SLC7A5, SLC7A8, SMC1B, SMC4, SMYD1, SNRPA1, SNRPD1, SOD3, SORCS1, SOX11, SOX18, SOX7, SPC24, SPC25, SPDEF, SPDYC, SPNS2, SPP1, SPRY2, SQLE, SSX2IP, ST6GALNAC3, STAB1, STAC2, STARD10, STIL, STMN1, STOX2, SUSD3, SUV39H2, SYN2, SYT9, TACC3, TACR1, TAMALIN, TBC1D7, TBC1D9, TCF19, TCF7L2, TF, TFF1, TFF3, TFPI, TGFBR3, THRB, THSD7A, TIE1, TIMELESS, TINAGL1, TIPIN, TK1, TM4SF18, TMC5, TMEM158, TMEM97, TMPRSS6, TMTC1, TOMM40, TOP2A, TP53INP1, TP63, TPRG1, TPSG1, TPX2, TRAIP, TREM1, TRIM29, TRIP13, TROAP, TRPS1, TSHZ2, TSPAN1, TSPAN13, TTC13, TTC39A, TTK, TUBA1C, TUBA3E, TYMS, TYRO3, UBE2C, UBE2T, UCK2, ULBP2, VAV3, VIPR1, VWA2, WDHD1, WDR62, WDR76, WDR93, WIF1, XBP1, XRCC2, YWHAZ, ZBED3, ZBTB16, ZBTB4, ZBTB47, ZDHHC13, ZEB2, ZG16B, ZIC1, ZMYND10, ZNF124, ZNF367, ZNF572, ZWILCH, ZWINT, ZYG11A

Column: 41467_2019_13803_MOESM16_ESM.xlsx-COAD-Gene; 41467_2019_13803_MOESM16_ESM.xlsx-COAD-ID
Caption: the tumor suppressors downregulated had low expression (Methods; Fig. 2b, Fig. 7c; Supplementary Data **13**)  Supplementary Data 13
Genes (366): ABCA6, ABCC2, ABCE1, ABI3BP, ACTG2, ACTR3B, ADAMTS7, ADAMTSL2, AIF1, AKAP12, ANK2, ANKRD35, ANLN, APBB1IP, APCDD1, ARHGAP11A, ARHGAP15, ARHGAP33, ARSI, ASF1B, ATAD2, ATAD5, AURKB, BCL2L12, BIRC5, BLM, BOC, BRCA1, BRIP1, BUB1, C1QA, C1QB, C1QC, CACNA1H, CACNA2D1, CAPN5, CASP7, CATSPERB, CAV1, CBX3, CBX6, CBX7, CCDC138, CCDC18, CCDC73, CCL11, CCNA2, CCNB1, CCNE2, CCNF, CCR2, CD163, CD180, CD27, CD38, CD3E, CD48, CD52, CD69, CD7, CD96, CDC20, CDC25A, CDC45, CDC6, CDC7, CDCA2, CDCA4, CDCA5, CDCA8, CDHR5, CDK1, CDK2, CDT1, CENPE, CENPF, CENPH, CENPK, CENPN, CENPO, CENPP, CENPQ, CEP152, CEP55, CEP78, CHAF1B, CHEK1, CHEK2, CHGA, CHL1, CHTF18, CILP, CIT, CKAP2L, CLEC10A, CLIP3, CLIP4, CLSPN, CMKLR1, CNTN4, COL4A1, CRYGS, CSF2RB, CTLA4, CTSF, CTSW, CXCL12, CXCL13, CXCR5, CYRIA, DAAM2, DACT3, DBF4, DCLK1, DDR2, DEPDC1, DIAPH3, DIXDC1, DLGAP5, DNA2, DNAJB5, DNMT1, DOK2, DONSON, DSCC1, DSN1, DTL, DTYMK, DZIP1L, E2F1, E2F7, EBI3, ECT2, EDIL3, EDNRA, EML1, ENPP2, ESCO2, ESPL1, EVI2A, EVI2B, EXO1, EZH2, F2R, FAM13C, FAM161A, FANCA, FANCD2, FANCI, FBLN5, FBXO5, FGD2, FGL2, FILIP1, FLI1, FOXM1, GAPT, GARIN2, GCG, GIMAP4, GIMAP6, GIMAP8, GINS1, GINS2, GINS3, GINS4, GJC1, GLS2, GNAO1, GNG2, GPR183, GPSM2, GREM2, GTSE1, GZMM, HCLS1, HJURP, HK2, HROB, HSPH1, IDI2, IKZF1, IL10RA, IL6ST, IQGAP3, IRF4, ITGA2, ITGB7, ITPR1, JAM2, JAZF1, KANK2, KCNA3, KIAA1755, KIF11, KIF14, KIF15, KIF18A, KIF18B, KIF20A, KIF20B, KIF23, KIF2C, KIFC1, KIT, KLF4, KLHL6, KNTC1, KYNU, LCA5L, LIFR, LIMS2, LIPT2, LMCD1, LMNB2, LPP, LRRN4CL, LY9, LYAR, LYVE1, MAB21L2, MAD2L1, MAP1A, MAP1B, MAP4K1, MAP6D1, MAPK10, MASTL, MCM10, MCM2, MCM3, MCM4, MCM6, MEF2C, MESP1, MFNG, MKI67, MMP10, MMRN1, MPEG1, MS4A6A, MST1, MTHFD2, MYH11, NACAD, NCAPD3, NCAPG, NCAPG2, NCAPH, NCKAP1L, NDC80, NEGR1, NEK2, NIBAN1, NR3C1, NUSAP1, OIP5, P2RY13, P4HA3, PAICS, PALM, PAX5, PCDH17, PDE2A, PDGFRA, PKMYT1, PLA2G2A, PLK1, PLK4, POLD2, POLE2, POLQ, POLR3G, POPDC1, POU2F2, PPIL1, PRC1, PRICKLE2, PRIM1, PRKCB, PRRX1, PSRC1, PTGS1, PTPRCAP, QTGAL, RACGAP1, RAD51AP1, RAD54B, RAD54L, RASL12, RASSF2, RBPMS2, RCC1, RCSD1, RECQL4, RELN, RFC4, RFWD3, RGS16, RHOH, ROR1, RRM2, SASS6, SCARA3, SCN4B, SEMA3D, SHCBP1, SHE, SIGMAR1, SKA1, SKA3, SKP2, SLAMF1, SLAMF7, SLC26A2, SLC9A9, SLIT3, SPARCL1, SPATA12, SPMIP5, SPPL2A, STIL, STK17B, SUV39H2, SV2B, SYNE1, SYNPO2, TACC3, TAGAP, TCOF1, TEK, TESK2, THBS4, THEMIS, TIMELESS, TIPIN, TKT, TMEM156, TMEM81, TMTC1, TNFRSF9, TOP2A, TPX2, TRIP13, TRNP1, TROAP, TSPYL5, TTC28, TTF2, TTK, TUSC3, UBE2C, UQCC6, UST, WDHD1, WDR43, WDR62, WNT2B, XRCC2, ZBED2, ZEB1, ZEB2, ZNF304, ZNF367, ZNF485, ZNF528

Column: 41467_2019_13803_MOESM16_ESM.xlsx-ESCA-Gene; 41467_2019_13803_MOESM16_ESM.xlsx-ESCA-ID
Caption: the tumor suppressors downregulated had low expression (Methods; Fig. 2b, Fig. 7c; Supplementary Data **13**)  Supplementary Data 13
Genes (150): ABCA6, ACTL6A, ARHGAP11A, ASF1B, ASPM, ATAD2, ATAD5, AURKA, AURKB, BLM, BRIP1, BUB1, C22orf23, CCNA2, CCNB1, CD86, CDC20, CDC45, CDC6, CDC7, CDCA2, CDCA5, CDCA8, CDK1, CENPA, CENPF, CENPO, CEP55, CHAF1B, CHST3, CKAP2L, CLSPN, CNTN4, COL5A2, COLEC12, CRISPLD2, CSE1L, CSF1R, DEPDC1, DIXDC1, DLGAP5, DNA2, DNMT1, DSCC1, DTL, DTYMK, EME1, EXO1, FANCI, FAR2, FAT3, FBLN5, FBXO45, FBXO5, FCER1G, FCGR3A, FIRRM, FOXM1, GBP5, GDPD5, GHRL, GINS2, GNLY, GTSE1, GZMB, HAVCR2, HJURP, HROB, ICAM5, IFI30, IFI44L, KIF11, KIF15, KIF18B, KIF20B, KIF23, KIF2C, KIFC1, LAMC2, LIN9, LMNB2, LST1, MAN1C1, MCM10, MCM2, MCM4, MCM6, MED30, MELK, MND1, MSR1, MTBP, MUC2, MYRIP, NCAPD2, NCAPG, NR3C2, NUSAP1, OSCAR, PBK, PCDH10, PIF1, PLK1, PLK4, POLA2, PPP1R14D, PRAME, PRC1, PRIM1, PRIM2, PSMC3IP, PSRC1, RAD51, RAD54L, RANBP1, RASSF2, RECQL4, RFC3, RFC4, RFC5, RGS1, RRM2, SAC3D1, SHCBP1, SIGLEC10, SKA1, SLAMF8, SPC24, SREBF1, ST6GALNAC1, SYNE1, TIPE2, TIPIN, TK1, TPX2, TRIP13, TROAP, TTK, TUBA1B, UBE2L6, UBE2T, WDHD1, WDR54, WDR62, YEATS2, ZCCHC24, ZEB1, ZFPM2, ZNF568, ZWILCH

Column: 41467_2019_13803_MOESM16_ESM.xlsx-GBM-Gene; 41467_2019_13803_MOESM16_ESM.xlsx-GBM-ID
Caption: the tumor suppressors downregulated had low expression (Methods; Fig. 2b, Fig. 7c; Supplementary Data **13**)  Supplementary Data 13
Genes (300): AFF3, AGAP3, ANK2, ARHGAP11A, ARPC5, ASF1B, ASPM, ATAD2, ATAD5, ATG2B, ATP2B2, ATP6V0E1, AURKA, AURKB, BCL11A, BIRC5, BRCA1, BRIP1, BUB1, C18orf54, C21orf58, C4orf46, C5orf34, CACNA2D2, CALY, CBLN2, CBX2, CCDC15, CCDC18, CCNA2, CCNB1, CDC20, CDC25A, CDC25C, CDC45, CDC6, CDCA2, CDCA5, CDCA7, CDCA8, CDH8, CDK1, CDK2, CDK4, CDT1, CENPA, CENPE, CENPF, CENPH, CENPK, CENPL, CENPM, CENPO, CEP55, CHEK1, CIITA, CKAP2, CKAP2L, CKS2, CLEC1A, CLSPN, CNNM1, COL8A2, CRYM, CXCL10, DBF4, DBI, DCHS1, DEK, DEPDC1, DEPDC1B, DLGAP2, DLGAP5, DNM1, DNMT3B, DOC2A, DSCC1, DSN1, DTL, DTYMK, E2F1, E2F2, E2F8, ECT2, EDEM2, EME1, ESCO2, ESPL1, EXO1, EZH2, FAM111B, FAM114A1, FANCA, FANCC, FANCD2, FANCE, FANCI, FBXO5, FGR, FOXM1, GINS1, GINS2, GNG11, GPC2, GRAP, GTSE1, H2AX, H2AZ1, HAUS1, HAUS8, HERC2, HES6, HJURP, HMGB2, HMMR, HPCA, HROB, IGSF6, ILF2, IQGAP3, ITGA5, KCNJ12, KIF11, KIF14, KIF15, KIF18A, KIF18B, KIF20A, KIF20B, KIF23, KIF24, KIF2C, KIF5A, KIFC1, KNTC1, KRCC1, LIN9, LMNB1, LMNB2, LSM7, MAD2L1, MAD2L2, MAN2B1, MAP2, MAPK8IP3, MCM10, MCM2, MCM3, MCM4, MCM6, MCM7, MCM8, MDN1, MEF2D, MELK, MINK1, MKI67, MND1, MRPL23, MYB, MYBL2, MYL12A, NCAPD2, NCAPG, NCAPG2, NCAPH, NCS1, NDC80, NEIL3, NEK2, NOP10, NOTCH1, NRGN, NSMCE2, NT5DC2, NUDT1, NUF2, NUP37, NUSAP1, ODC1, OIP5, OLFML3, OST4, OSTC, PARP12, PBK, PHYHIP, PI4KA, PIF1, PITPNM3, PKMYT1, PKN3, PLAAT4, PLCB4, PLEKHG2, PLK1, PLK4, PLXNB2, PNOC, POC1A, POLA2, POLD1, POLD3, POLE, POLE2, POLQ, PPP3CB, PRC1, PRIM2, PRKAR2B, PROS1, PSD, PSMA7, PTBP2, PTTG1, RAB32, RACGAP1, RAD51, RAD51AP1, RAD54L, RBL1, RCC1, RDH10, RECQL4, RFC3, RFC5, RFWD3, RIN3, RNASEH2A, RPL8, RRM1, RRM2, RTKN2, RTN4RL1, SACK1D, SEC11A, SEC24D, SERF2, SHCBP1, SIRPA, SKA1, SKA3, SKP2, SLC12A5, SLC39A1, SMC4, SNAP25, SNRNP40, SOX9, SP110, SP140L, SPC24, SPC25, SPTBN1, SRPRB, SSRP1, STEAP3, STIL, SUV39H2, TACC3, TCF19, TEAD1, TIMELESS, TK1, TMEM132D, TMEM179B, TMEM97, TMPO, TNFRSF1A, TOP2A, TP73, TPX2, TRAF4, TRAIP, TRHDE, TRIAP1, TRIM21, TRIP13, TROAP, TSHR, TSPAN4, TTBK2, TTK, TUBB, TYMS, UBE2C, UBE2T, UPP1, VANGL2, VIP, VNN1, VSNL1, WASF1, WDHD1, WDR62, WDR76, XRCC2, ZFYVE28, ZNF367, ZWINT
